Source: Rummagene, which extracts columns of genes from supplementary tables. Genes are given as human symbols even where the study used another organism, and not in the table's order.

Genes (24): ADGRG3, ALPL, ANKRD36C, ANPEP, BPI, CCDC50, CD3G, CEACAM8, CHI3L1, CYSTM1, DEFA1B, DUSP1, FCAR, FOS, FRAT2, HMGB3, KLRB1, LRFN1, MMAA, NACA2, PADI2, RALGPS2, SERPINA1, TNFSF14
Column: DataSheet_4.docx-0-node
Caption: Figure 3 . For the STRING raw data analysis, legend, settings, and results, see **Supplementary Material 4**  Click here for additional data file

Paper: PMC10641465
